Paper: PMC8591285
Gene lists read by software from the paper's tables and supplementary files (Rummagene). Names were converted to human gene symbols, whatever the organism studied; row order is not kept.

Column: fimmu-12-777927.nxml--Pro-inflammatory_cytokines
Genes (14): IL13, IL2, IL10, IL6, CCL5, IL15, IL7, CCL2, IL9, CXCL10, IL4, IL17A, VEGFA, IL5
